Gene lists read by software from the paper's tables and supplementary files (Rummagene). Names were converted to human gene symbols, whatever the organism studied; row order is not kept.

Genes (16): ARHGAP5 BATF2 CDCP1 FOXC2 FZD7 HDGF HK2 HOXB13 ITGB1 MYC SEC62 SOCS2 SPHK2 USP14 YAP1 ZMYM1
Column: fonc-12-1074307.nxml--Target
Caption: therapeutic drug targets to expand cancer diagnosis and treatment options (3, 20, 90, 91). **Table 1**  Regulation of the signaling pathway by m6A RNA modification in GCHDGFZMYM1c-JUNSOCS2BATF2MYCHK2TargetFZD7mTORC1SnailHOXB13YAPSPHK2cyclinD1ITGB1USP14FOXC2lncRNA NEAT1ARHGAP5SEC62miR-1792NanogLINC00958CDCP1LINC01320

Paper: PMC9763625
